Paper: PMC8967035 (part 3 of 10)
Source: Rummagene, which extracts columns of genes from supplementary tables. Genes are given as human symbols even where the study used another organism, and not in the table's order.

Column: pone.0262378.s011.xlsx-2A-GeneID
Caption: unpaired student’s t-test (*: p<0.05; **:p<0.01;***:p<0.001; ns: not significant). P-values can be found in **S3 Data**  Source data for Fig 2.(XLSX)  Click here for additional data file
Genes (2344): A4GALT, AASDH, AASS, ABCA1, ABCA12, ABCA2, ABCB4, ABCB9, ABCC2, ABCC3, ABCC4, ABCC5, ABCC6, ABCG1, ABCG2, ABHD11, ABHD14A-ACY1, ABHD17C, ABTB2, ACACB, ACAP3, ACKR3, ACP3, ACSBG1, ACSL3, ACSS1, ACTL10, ADAM15, ADAMTS1, ADAMTS19, ADAMTS9, ADAP1, ADAP2, ADCY5, ADCY6, ADCY9, ADGRB2, ADGRD1, ADGRD2, ADGRE5, ADGRF4, ADGRG1, ADGRG6, ADGRL1, ADGRL2, ADM2, ADORA1, ADORA2A, ADORA2B, ADPRH, ADRA1B, ADRA2A, ADRA2C, AEN, AFAP1, AGAP5, AGO2, AGPAT2, AGR2, AGRN, AGTR1, AHNAK, AHNAK2, AHR, AHRR, AIFM3, AJAP1, AJM1, AK4, AK8, AKAP1, AKAP12, AKAP5, AKNAD1, ALDH1A2, ALDH1A3, ALDH1B1, ALDH3B2, ALG10B, ALKBH2, ALS2CL, AMACR, AMER1, AMFR, AMIGO2, AMIGO3, AMOTL1, AMPD2, AMZ1, ANGPT4, ANGPTL4, ANK1, ANK3, ANKHD1-EIF4EBP3, ANKRD13B, ANKRD2, ANKRD22, ANKRD23, ANKRD30B, ANKRD34B, ANKRD35, ANKRD42, ANKRD44, ANKRD50, ANPEP, AOPEP, AP3B2, APBB1, APBB2, APC, APOBR, APOL4, AQP3, AR, ARAP1, ARAP2, ARC, ARFGEF3, ARG2, ARHGAP10, ARHGAP12, ARHGAP24, ARHGAP26, ARHGAP29, ARHGAP32, ARHGAP42, ARHGAP44, ARHGAP8, ARHGEF10, ARHGEF10L, ARHGEF16, ARHGEF19, ARHGEF28, ARHGEF4, ARHGEF6, ARID1B, ARID3A, ARID5B, ARL11, ARL13B, ARL4A, ARL4D, ARL6, ARMC2, ARMC9, ARMCX1, ARMCX2, ARRB1, ARRDC1, ARTN, AS3MT, ASAH2, ASAH2B, ASCL2, ASIC1, ASPG, ASPHD2, ASPNAT, ATP10D, ATP1A3, ATP1B1, ATP1B2, ATP2A3, ATP2B1, ATP6V0A4, ATP6V0D2, ATP6V1B2, ATP6V1C2, ATP7B, ATP8A1, ATP8A2, ATP8B1, ATP8B2, ATXN1, AUTS2, AVPI1, AXIN2, AXL, AZGP1, AZIN2, B3GLCT, B3GNT3, B3GNT4, B3GNT5, B4GALNT3, B4GALT1, B4GALT6, BAG1, BAG3, BAHCC1, BAIAP3, BAMBI, BANK1, BARX2, BASP1, BATF, BATF2, BBC3, BBOF1, BBS10, BBS12, BBS7, BBS9, BCAR3, BCAS1, BCAS4, BCL2, BCL3, BCL6, BCL9, BCL9L, BCOR, BCORL1, BDKRB2, BEND3, BET1, BEX2, BEX4, BEX5, BHLHA15, BHLHE40, BHLHE41, BIN1, BIN2, BLK, BLNK, BLVRA, BMERB1, BMF, BMP5, BMPR1B, BOC, BOK, BPGM, BPIFB1, BRINP2, BRINP3, BSN, BTG3, BTN2A2, BTN3A1, C12orf60, C14orf132, C18orf54, C1GALT1C1L, C1QL4, C1QTNF1, C1QTNF6, C1orf115, C1orf159, C1orf21, C1orf226, C1orf50, C2CD2, C2CD4C, C2CD4D, C3orf49, C3orf62, C3orf80, C5AR2, C6orf132, C6orf141, C9orf152, C9orf72, CA12, CA2, CA4, CAB39L, CABLES1, CACNA1D, CACNA1H, CACNA1I, CACNG4, CALHM2, CALML4, CALML5, CAMK1, CAMK1D, CAMK1G, CAMK2N1, CAMKK1, CAMSAP3, CAP2, CAPN12, CAPN13, CAPN9, CAPRIN2, CARD10, CASKIN2, CASZ1, CAV1, CBARP, CBFA2T3, CBLN4, CBR3, CBX2, CCDC121, CCDC126, CCDC136, CCDC15, CCDC150, CCDC157, CCDC159, CCDC163, CCDC170, CCDC171, CCDC183, CCDC28A, CCDC33, CCDC57, CCDC69, CCDC71L, CCDC78, CCDC82, CCDC83, CCDC88A, CCDC88C, CCDC89, CCDC9B, CCND1, CCNE2, CCNP, CCP110, CCR1, CCR3, CCSER1, CD14, CD24, CD36, CD83, CDADC1, CDC14B, CDC25B, CDC42EP1, CDC42EP2, CDC42EP4, CDC42EP5, CDH1, CDH11, CDH18, CDH3, CDK18, CDK5R2, CDK6, CDKL3, CDKN2D, CDV3, CDYL, CDYL2, CEACAM1, CEACAM19, CEACAM5, CEACAM7, CEBPA, CEBPB, CECR2, CELF3, CELSR1, CELSR2, CEMIP2, CEP19, CEP57L1, CEP97, CERK, CERS4, CES3, CFAP184, CFAP206, CFAP210, CFAP263, CFAP52, CFAP53, CFAP69, CFL2, CGAS, CGN, CGRRF1, CHCHD7, CHD3, CHDH, CHEK2, CHM, CHRD, CHRM1, CHRM3, CHRNB1, CHST15, CHST3, CIB3, CIROZ, CISH, CITED2, CITED4, CLCF1, CLDN10, CLDN12, CLDN3, CLDN4, CLDN9, CLDND1, CLEC18B, CLEC3A, CLGN, CLIP2, CLIP4, CLMB, CLMN, CLN3, CLPSL2, CLSPN, CLTCL1, CLUH, CMBL, CNGA3, CNNM1, CNOT12, CNTNAP3B, COBL, COL16A1, COL21A1, COL28A1, COL9A2, COL9A3, COMMD2, COMT, COMTD1, COQ10A, CORO2A, CORO7-PAM16, CPAMD8, CPEB4, CPM, CPNE2, CPNE7, CPS1, CPT1A, CRACD, CRACR2B, CRADD, CRAT, CREB3L4, CREBRF, CREG2, CRIM1, CRIP2, CRYBG1, CRYBG3, CSMD3, CSPG4, CSRNP1, CSRNP2, CSRP2, CTBP2, CTDSP1, CTDSP2, CTH, CTSO, CTU1, CUEDC1, CWC22, CXCL12, CXCR4, CXXC4, CXXC5, CYB561, CYLD, CYP1A1, CYP1B1, CYP24A1, CYP26A1, CYP26B1, CYP2B6, CYP2D7, CYP2J2, CYP2U1, CYP2W1, CYP4B1, CYP4F22, CYP4F8, DACH1, DAPK2, DBNDD1, DBNDD2, DBP, DCAF4, DCLK1, DCP1A, DCPH1, DCST1, DDN, DDR1, DDX59, DDX60L, DEGS1, DEGS2, DENND2C, DENND2D, DENND3, DENND6B, DEPDC7, DEPP1, DEPTOR, DHCR7, DHFR2, DHRS3, DIO2, DISC1, DISP1, DKK1, DLC1, DLG4, DLG5, DLGAP3, DLK2, DLL4, DLX1, DLX2, DLX3, DMBX1, DMRT2, DNAAF11, DNAAF4, DNAJB4, DNAJB5, DNAJC12, DNAJC24, DNAJC28, DNAJC6, DNAL4, DNMBP, DNPEP, DOCK10, DOCK2, DOCK5, DOCK8, DOK7, DOP1B, DPF3, DPYSL2, DPYSL3, DPYSL4, DQX1, DRAM1, DRC9, DRD1, DRP2, DSC2, DSCAM, DSE, DSEL, DSP, DTNA, DTX3L, DUSP16, DUSP18, DUSP19, DUSP2, DUSP4, DUSP5, DUSP8, DYRK3, DZANK1, DZIP1L, E2F5, E2F7, EAF2, EBF3, EBF4, ECE1, EDA2R, EDN1, EEF1AKMT4, EEIG1, EEIG2, EFCAB6, EFCAB7, EFHD1, EFNA1, EFNA3, EFNA5, EFNB1, EGFL8, EGLN3, EGR1, EGR3, EHBP1L1, EHD2, EHD3, EHHADH, EID2B, EIF5A2, ELF3, ELF5, ELFN1, ELFN2, ELL2, ELL3, ELMOD3, ELOVL2, ELOVL3, ELOVL4, ELOVL7, ELP2, EME2, EMILIN2, EML5, EMP2, EMX1, ENC1, ENO3, ENPP1, ENTPD7, ENTPD8, ENTREP1, EOGT, EOMES, EPB41L1, EPB41L4A, EPB41L5, EPDR1, EPHA2, EPHA3, EPHA4, EPHA6, EPHA8, EPHB4, EPN3, EPS15, EPS8L1, ERAP2, ERBB2, ERBB3, ERF, ERICH2, ERMP1, ERO1B, ESCO2, ESPN, ESR1, ESRP1, ESRP2, ESRRA, ESRRG, ETV6, EVA1B, EVA1C, EVI5, EVL, EVPL, EXO5, EXPH5, EXT1, EXTL3, EYA2, F12, F2R, F7, FA2H, FAAP24, FADS1, FAM107B, FAM110A, FAM110B, FAM110C, FAM117A, FAM124A, FAM131C, FAM13A, FAM161B, FAM174B, FAM178B, FAM184A, FAM187A, FAM221A, FAM229B, FAM234B, FAM241A, FAM241B, FAM43A, FAM53B, FAM78A, FAM78B, FAM86B1, FAP, FAR2, FASN, FAT1, FBF1, FBN1, FBXL16, FBXL3, FBXO3, FBXO32, FBXO33, FBXO38, FBXO43, FBXO48, FBXW12, FCMR, FGD3, FGFR2, FGFR3, FGFR4, FHIP2A, FHL2, FIBCD1, FILIP1L, FJX1, FKBP1B, FLNB, FLRT2, FLRT3, FLT3, FLT4, FLVCR2, FN1, FNIP2, FOS, FOSL1, FOSL2, FOXA1, FOXC1, FOXD3, FOXD4, FOXI1, FOXI3, FOXO6, FOXP1, FOXP2, FOXP4, FPGT, FRAT2, FREM2, FRK, FRMD3, FRMD4A, FRMD5, FRMD6, FRS3, FSBP, FSCN1, FSTL3, FSTL4, FUT8, FUT9, FYN, FZD5, FZD9, GAB2, GABRP, GADD45B, GADD45G, GALC, GALNT12, GALNT16, GALNT3, GALNT6, GALNT7, GALNTL6, GARIN1A, GARIN5A, GARRE1, GAS2, GAS2L1, GATA2, GATA3, GATA4, GBP2, GBX2, GCA, GCNT1, GCNT3, GCOM1, GDF15, GDPD1, GDPD3, GDPD5, GEM, GFI1, GFPT2, GFRA1, GGACT, GGT1, GHR, GJA3, GLB1L, GLI1, GLI3, GLIS2, GLRX, GLUL, GLYAT, GMPR, GNA14, GNAI1, GNAO1, GNB1L, GNE, GNL3, GOLGA7B, GOLGA8N, GPAM, GPAT3, GPATCH11, GPD1L, GPER1, GPNMB, GPR157, GPR160, GPR173, GPR176, GPR37L1, GPR4, GPR68, GPR75-ASB3, GPR87, GPRASP2, GPRASP3, GPRC5A, GPRC5C, GPRIN3, GPT, GPX8, GRAMD1A, GRAMD4, GRB14, GRB7, GREB1, GREB1L, GRHL1, GRHL2, GRHL3, GRIK3, GRIN1, GRK5, GRM2, GRM4, GRPR, GSE1, GSR, GSTM5, GTF2IRD1, GUCA1B, GUCY1A2, GULP1, H2BC17, H3C14, H3C8, HAAO, HAGHL, HAP1, HAS3, HBEGF, HCAR1, HCAR2, HCAR3, HDAC7, HDAC9, HELQ, HELZ2, HEPHL1, HES1, HES2, HES4, HEXIM1, HEYL, HHAT, HID1, HILPDA, HIP1R, HIVEP1, HIVEP2, HIVEP3, HK2, HMGA1, HMGCLL1, HNMT, HOXA11, HOXA5, HOXA6, HOXA7, HOXB13, HOXB2, HOXB3, HOXB6, HOXC11, HOXC13, HOXD8, HPDL, HPF1, HR, HRH2, HRH3, HRK, HS6ST2, HSD11B2, HSD17B11, HSH2D, HSPA2, HSPB1, HSPB8, HUS1, HYAL2, HYCC1, ICA1, ICAM5, ICOSLG, ID3, IDUA, IER2, IER3, IER5, IER5L, IFFO2, IFI27L1, IFI44, IFI44L, IFIT5, IFITM10, IFT140, IFT56, IFT70A, IFTAP, IGDCC3, IGF1R, IGFBP3, IGFBP4, IGFBP5, IGSF3, IGSF9, IKZF2, IL11RA, IL16, IL17C, IL18, IL4R, IL6R, ILDR2, IMPA1, INCA1, INHA, INHBB, INPP4B, INPP5E, INPP5J, INSR, INSYN1, INTS15, INTU, IQANK1, IQCC, IQCE, IQCJ-SCHIP1, IRAK2, IRF2, IRF2BP2, IRF2BPL, IRF7, IRS1, IRS2, IRX3, IRX4, IRX5, ISG20, ISL2, ITGA2, ITGA5, ITGB2, ITGB4, ITGB5, ITGB6, ITK, ITPK1, ITPKA, ITPKC, ITPRID1, ITPRIP, ITPRIPL2, IZUMO4, JADE2, JAG1, JAG2, JARID2, JUNB, KALRN, KAT2B, KAT6B, KATNAL1, KATNAL2, KAZALD1, KAZN, KBTBD11, KBTBD8, KCNB1, KCNE4, KCNF1, KCNG1, KCNG3, KCNJ11, KCNJ2, KCNJ3, KCNK1, KCNK13, KCNK15, KCNK2, KCNK3, KCNK5, KCNK6, KCNK9, KCNN2, KCNN4, KCNQ4, KCNQ5, KCTD15, KDM6B, KHDRBS3, KIAA0319, KIAA1217, KIF12, KIF13A, KIF13B, KIF5A, KIF5C, KIFAP3, KIFC2, KIFC3, KITLG, KIZ, KLF10, KLF11, KLF15, KLF16, KLF2, KLF3, KLF4, KLF8, KLF9, KLHL13, KLHL4, KLHL7, KLLN, KLRD1, KMT5C, KPNA5, KRABD2, KRABD5, KREMEN2, KRT12, KRT15, KRT18, KRT19, KRT20, KRT80, KRT83, KRT86, KRTAP5-1, KYNU, L1CAM, L3HYPDH, L3MBTL3, LAD1, LAMA3, LAMA5, LANCL1, LASP1, LBHD1, LBX2, LCA5, LCP1, LDLR, LDLRAD3, LENG9, LEPR, LFNG, LHFPL2, LHX1, LHX4, LIF, LIN52, LIN7A, LINGO1, LIPJ, LIPT2, LITAF, LIX1L, LMBRD2, LMCD1, LMNTD1, LMO1, LMO3, LMTK3, LMX1B, LNPK, LOXL3, LPAR6, LPCAT4, LPIN1, LRAT, LRATD1, LRATD2, LRFN1, LRFN2, LRFN4, LRFN5, LRG1, LRGUK, LRIF1, LRIG1, LRP12, LRP2, LRP2BP, LRP5, LRP8, LRRC15, LRRC26, LRRC37B, LRRC49, LRRC57, LRRC73, LRRC75B, LRRC8C, LRRFIP1, LRRIQ1, LRRIQ3, LRRN2, LRRTM4, LTBP2, LTBP3, LTBR, LURAP1L, LXN, LYPD1, LYPD3, LYPD6B, LYRM9, LYSMD1, LYSMD4, LYST, LZTS2, LZTS3, MAB21L4, MACC1, MACIR, MAFA, MAFB, MAG, MAGEC2, MAGED4B, MAGEE1, MAGEH1, MAGI1, MAGI2, MALL, MALRD1, MAML3, MAN1A1, MANEA, MAOA, MAP1A, MAP1LC3B2, MAP2, MAP2K6, MAP3K5, MAP3K8, MAP6, MAPK11, MAPK12, MAPK15, MAPKBP1, MAPRE2, MARCKS, MAT2A, MATK, MB21D2, MBNL2, MBOAT1, MCF2L, MCRIP2, MDGA1, MDH1B, MECOM, MED13L, MED22, MED30, MEF2B, MEF2D, MEGF6, MEGF9, MEIOC, MEIS1, MERTK, MESP1, MET, METRNL, METTL1, METTL14, MID1IP1, MID2, MIDEAS, MIDN, MIER3, MINDY4, MINPP1, MISP, MISP3, MKRN2OS, MLLT3, MLLT6, MLPH, MLXIP, MMAA, MMEL1, MMP15, MMP16, MMP17, MMP9, MNS1, MNT, MOB3B, MOCS1, MORN4, MOSPD1, MPP3, MPPED2, MPV17L, MPZL2, MRAS, MREG, MSANTD3-TMEFF1, MST1R, MSX1, MSX2, MTA3, MTBP, MTSS2, MTUS1, MUC1, MUC15, MUC16, MUC2, MUC4, MUC5AC, MUC6, MYADM, MYB, MYBBP1A, MYC, MYCL, MYEOV, MYLIP, MYO16, MYO18A, MYO1B, MYO3B, MYO7A, MYOF, MYORG, MYZAP, MZB1, N4BP3, NAALADL2, NAB2, NACC2, NAP1L2, NAP1L3, NAP1L5, NAT1, NAV1, NBEAL2, NCKAP5, NCOR2, NCR3LG1, NDST1, NDST4, NEBL, NECAB1, NECTIN1, NECTIN2, NECTIN4, NEDD1, NEDD4L, NEDD9, NEK6, NEK8, NEURL1, NEXMIF, NFATC4, NFE2L3, NFIA, NFIB, NFIC, NFKBIA, NFKBIZ, NGFR, NHERF1, NHERF2, NHS, NHSL3, NIBAN2, NIBAN3, NID2, NIFK, NINJ1, NKD1, NKX3-1, NKX3-2, NMNAT2, NMNAT3, NOL3, NOL4L, NOP16, NOS1AP, NOTCH1, NOTCH3, NOX5, NOXA1, NPHP1, NPIPB3, NPIPB5, NPNT, NPY1R, NR1D1, NR2F2, NR2F6, NR3C1, NR4A2, NR4A3, NRARP, NRCAM, NREP, NRIP1, NRK, NRL, NRP1, NSMCE3, NSUN3, NT5C1B, NT5E, NTN1, NTN4, NTRK2, NTSR1, NUAK1, NUDT17, NUDT4, NUDT8, NVL, NXF1, NXN, NXNL2, NYAP1, NYNRIN, OBSCN, OBSL1, ODAD3, OGDHL, OLFM2, ONECUT1, OPHN1, OPTN, OR1I1, OSBPL10, OSCP1, OSR2, OTOGL, OTUB2, OTUD3, OTUD7A, OVOL1, OVOL2, OXTR, P2RX2, P2RX4, P2RY2, P2RY6, P3H2, PABIR1, PABPC5, PACC1, PACSIN3, PADI1, PADI3, PALM3, PAPLN, PAQR3, PAQR5, PAQR7, PARD3, PARP11, PARP9, PATJ, PATZ1, PAX8, PBX1, PCDH1, PCDH10, PCDH19, PCDH7, PCDH8, PCDHA1, PCDHA5, PCDHA8, PCDHAC2, PCDHB10, PCDHB13, PCDHB14, PCDHB5, PCDHB7, PCDHB9, PCDHGA10, PCDHGA12, PCDHGA4, PCDHGA7, PCDHGA9, PCDHGB1, PCDHGB2, PCDHGB6, PCED1B, PCP4L1, PCTP, PDCD4, PDE3B, PDE4A, PDE4B, PDE4D, PDE8A, PDGFB, PDGFRL, PDIA2, PDLIM5, PDZRN3, PEG10, PELI1, PER2, PERM1, PEX11A, PGBD1, PGGHG, PGM5, PGR, PHEX, PHLDA1, PHLDA2, PHLDB3, PIEZO1, PIGH, PIK3C2B, PIK3C2G, PIK3R1, PIM3, PIP4K2A, PISD, PITPNC1, PITPNM1, PITPNM2, PITX1, PITX2, PJA1, PKD1L2, PKDCC, PKIA, PKIB, PKN3, PKP1, PKP3, PLA2G4F, PLAAT2, PLAC1, PLAG1, PLAGL1, PLAU, PLCD3, PLCG2, PLCH1, PLCXD2, PLCXD3, PLEC, PLEKHA2, PLEKHA6, PLEKHA7, PLEKHF1, PLEKHF2, PLEKHG2, PLEKHG6, PLEKHH1, PLEKHH3, PLEKHM1, PLEKHN1, PLEKHO2, PLIN4, PLK2, PLK3, PLLP, PLPP2, PLPP3, PLPPR5, PLXNA2, PLXNA3, PLXNA4, PLXNB1, PLXNB2, PLXNB3, PLXND1, PMEPA1, PMP22, PNPLA7, POC1B-GALNT4, PODXL, POGLUT2, POLR1B, POLR1G, POMGNT2, POMK, POPDC1, POSTN, POU2AF3, POU2F3, POU3F2, POU4F3, PPAN, PPARGC1B, PPEF2, PPFIA3, PPFIA4, PPFIBP2, PPL, PPM1H, PPM1J, PPM1K, PPP1R16A, PPP1R3C, PPP1R9B, PPP2R5B, PPP3CA, PPRC1, PPT2, PRAG1, PRAME, PRDM6, PREX1, PRICKLE1, PRICKLE2, PRICKLE3, PRIMA1, PRKAR1B, PRKCD, PRKCE, PRLR, PROM2, PRR15, PRR15L, PRR19, PRR36, PRR5, PRR5-ARHGAP8, PRR7, PRRT1B, PRRT2, PRRT3, PRRT4, PRSS16, PRSS22, PRSS23, PRSS8, PRUNE1, PRXL2A, PRXL2B, PSCA, PSD3, PSD4, PSTK, PTCH1, PTGES, PTGS1, PTH1R, PTHLH, PTPRH, PTPRJ, PUS1, PUS10, PWWP2B, PYCR3, PYGO1, QPRT, RAB11FIP2, RAB11FIP4, RAB15, RAB17, RAB20, RAB23, RAB26, RAB27B, RAB2B, RAB31, RAB32, RAB37, RAB3B, RAB3D, RAB3IL1, RAB6B, RAB6C, RAB8B, RAB9B, RAI1, RAI14, RALGPS2, RAMP1, RAMP3, RAP1GAP, RAP1GAP2, RAP2C, RAPGEF2, RAPGEF3, RARA, RARG, RASA3, RASD1, RASEF, RASL10B, RASSF10, RASSF3, RASSF5, RASSF8, RBBP8NL, RBL2, RBM11, RBM14, RBM14-RBM4, RBM22, RBM24, RBM47, RBPMS, RCBTB2, RCN3, RECK, REEP2, REL, REPIN1, RERG, RET, RETREG1, RFTN1, RFX5, RGL1, RGL2, RGMA, RGS11, RGS16, RGS2, RGS22, RGS8, RGS9, RHBDF1, RHBDL3, RHBG, RHEBL1, RHOB, RHOBTB1, RHOBTB3, RHOF, RHOH, RHOU, RHOV, RHPN1, RHPN2, RIC8B, RILPL1, RIN1, RINL, RIPOR1, RIPOR3, RIT1, RLN1, RLN2, RMDN2, RMND1, RND1, RND3, RNF122, RNF144B, RNF145, RNF152, RNF182, RNF19B, RNF207, RNF208, RNF223, RNF43, RNF44, RNFT1, RNFT2, ROM1, ROPN1L, ROR2, RORA, RORC, RP2, RPRM, RRAS, RRS1, RSPH4A, RSPO1, RTKN, RTL5, RTL8B, RTN4RL1, RUFY3, RUNDC3B, RUNX1, RUNX2, RWDD3, RXRA, S100A14, S100A16, S1PR3, SACK1A, SACK1B, SACK1H, SACS, SAG, SALL2, SAMD10, SAMD11, SAMD9, SAMTOR, SAPCD2, SATL1, SAXO1, SAXO6, SBNO2, SCAI, SCAND3, SCARA3, SCD, SCIN, SCN1B, SCN8A, SCNN1A, SCNN1D, SCUBE2, SDC1, SDC2, SDC4, SDHAF4, SELENBP1, SEMA3B, SEMA3C, SEMA3F, SEMA4C, SEMA4F, SEMA6C, SERHL2, SERPINB8, SERPINB9, SERPINE1, SERPINI1, SERTAD3, SERTAD4, SESN3, SETBP1, SGCB, SGCG, SGK1, SGK3, SGSM1, SGTB, SH2B2, SH2D3A, SH2D4A, SH2D5, SH3BP2, SH3BP4, SH3BP5, SH3TC1, SHB, SHH, SHISA2, SHISA5, SHISA9, SHLD1, SHLD2, SHOX2, SHROOM2, SHROOM3, SIAH2, SIDT1, SIGIRR, SIGLEC15, SIK1, SIPA1L3, SIRPA, SIRT4, SIX4, SKP2, SLAIN1, SLC11A2, SLC12A2, SLC12A6, SLC16A3, SLC16A7, SLC19A1, SLC19A2, SLC1A2, SLC1A5, SLC22A15, SLC22A17, SLC22A4, SLC22A5, SLC24A3, SLC25A29, SLC25A4, SLC25A42, SLC25A43, SLC25A45, SLC26A2, SLC27A6, SLC29A1, SLC29A2, SLC29A3, SLC2A6, SLC30A4, SLC31A2, SLC34A3, SLC35D4, SLC36A1, SLC37A2, SLC37A3, SLC38A1, SLC39A10, SLC39A6, SLC39A8, SLC3A2, SLC43A2, SLC44A2, SLC45A1, SLC45A3, SLC47A1, SLC49A4, SLC4A10, SLC4A3, SLC4A8, SLC5A6, SLC5A8, SLC67A2, SLC6A14, SLC6A20, SLC6A6, SLC6A9, SLC7A11, SLC7A2, SLC7A5, SLC8B1, SLC9A7, SLCO4A1, SLCO4C1, SLFNL1, SLIT2, SLITRK1, SLITRK6, SLX1B, SMAD3, SMAD6, SMAD7, SMAGP, SMC1B, SMG8, SMIM1, SMIM5, SMOX, SMPD1, SMTNL2, SNAI1, SNAP25, SNAPC1, SNIP1, SNORC, SOAT1, SOCS3, SORBS1, SOX12, SOX2, SOX4, SOX9, SP110, SP6, SPACA6, SPACA9, SPATA13, SPATA31H1, SPATA7, SPATS2L, SPDEF, SPEF2, SPHK1, SPINT1, SPNS2, SPOCD1, SPON2, SPRY3, SPSB4, SPTB, SPTBN2, SPTBN4, SPTSSB, SRCIN1, SREBF1, SRGAP1, SRPX2, SRRM3, SSBP2, SSH3, SSPN, ST3GAL1, ST3GAL3, ST3GAL4, ST6GALNAC2, ST6GALNAC4, ST6GALNAC5, ST8SIA4, ST8SIA6, STAMBPL1, STARD10, STARD13, STARD4, STARD5, STAT5A, STC1, STC2, STEAP3, STEAP4, STIMATE, STIMATE-MUSTN1, STING1, STMND1, STOML1, STON1, STOX1, STPG1, STRA6, STX11, STX1A, STX1B, STXBP4, SULF1, SULF2, SULT2B1, SUSD3, SV2B, SVIL, SYBU, SYN1, SYNGAP1, SYNGR2, SYNGR3, SYNJ2, SYNM, SYNPO2, SYP, SYT11, SYT12, SYT17, SYT7, SYT8, SYTL1, SYTL2, SYTL4, SYTL5, TACC1, TACSTD2, TAF4B, TANC2, TANGO6, TARBP1, TATDN3, TBC1D19, TBC1D22B, TBC1D30, TBC1D31, TBC1D4, TBC1D9, TBKBP1, TBL1X, TBX2, TBX5, TBX6, TC2N, TCAF2, TCEA3, TCF19, TCF7, TCF7L1, TCTN2, TEAD1, TEAD2, TEAD3, TEAD4, TECPR2, TENT5A, TENT5C, TERT, TES, TESMIN, TET3, TEX14, TFAP2A, TFAP2C, TFAP4, TFPI, TFPI2, TGFB2, TGFB3, TGFBI, TGFBR2, TGFBR3, TGIF1, TGIF2, TGM1, TH, THAP1, THAP10, THBS1, THEM5, THEM6, THEMIS2, THRA, THRB, TIGD3, TIMP3, TINCR, TIPE3, TJP2, TJP3, TLCD1, TLE1, TLE2, TLE3, TLE4, TM4SF1, TMC6, TMCC2, TMCO6, TMED7-TICAM2, TMEM128, TMEM131L, TMEM132A, TMEM132B, TMEM135, TMEM150C, TMEM151A, TMEM154, TMEM158, TMEM164, TMEM169, TMEM17, TMEM170B, TMEM171, TMEM179, TMEM182, TMEM184A, TMEM229B, TMEM255B, TMEM268, TMEM37, TMEM45B, TMEM47, TMEM51, TMEM52, TMEM63A, TMEM64, TMEM81, TMOD2, TMPRSS13, TMPRSS2, TMPRSS3, TMPRSS4, TMPRSS5, TMT1A, TMTC2, TNC, TNFAIP3, TNFRSF11A, TNFRSF11B, TNFRSF12A, TNFRSF18, TNFRSF19, TNFRSF1A, TNFRSF21, TNFSF10, TNK2, TNRC18, TNS1, TNS2, TNS3, TNS4, TOB1, TP53I11, TP53INP2, TPBG, TPCN1, TPD52L1, TPO, TPST1, TPST2, TRABD2A, TRAF1, TRAF3IP2, TRAF4, TRAF5, TRAM1L1, TRANK1, TRERF1, TRIB1, TRIB3, TRIM16, TRIM17, TRIM21, TRIM23, TRIM3, TRIM36, TRIM46, TRIM47, TRIM56, TRIM65, TRIM68, TRIM7, TRIM71, TRIM9, TRIP10, TRIP6, TRIQK, TRMT61A, TRPM4, TRPS1, TRPV4, TSC22D3, TSKU, TSPAN1, TSPAN14, TSPAN15, TSPAN33, TSPAN5, TTBK2, TTC33, TTC39A, TTC39C, TTC5, TTC6, TTC9, TTPA, TTYH1, TUBB2A, TUBB3, TUBB4A, TULP4, TWIST1, TWNK, UAP1L1, UBE2QL1, UBL3, UBL4A, UFSP1, UGCG, UGDH, UGT1A6, UGT2B15, ULBP1, ULBP2, ULBP3, ULK1, UNC13D, UNC5A, UNC5C, USH1C, USP2, USP30, UST, UTP18, UTRN, VASH1, VASN, VAT1L, VAV2, VAV3, VDR, VEGFA, VEGFC, VIM, VIPR1, VIPR2, VLDLR, VTCN1, VWA7, VWCE, VWDE, VXN, WDCP, WDR17, WDR43, WDR47, WDR91, WIPF1, WNK2, WNT10B, WNT2B, WNT3, WNT6, WNT7B, WNT8B, WNT9A, WWC1, XBP1, XKRX, XRRA1, YBX2, YOD1, YPEL2, YPEL3, ZBED8, ZBTB10, ZBTB18, ZBTB2, ZBTB32, ZBTB38, ZBTB42, ZBTB7A, ZBTB7B, ZBTB8B, ZC3H6, ZC3HC1, ZC4H2, ZCCHC2, ZCCHC24, ZDHHC11, ZDHHC11B, ZDHHC13, ZEB1, ZFAND4, ZFHX3, ZFP14, ZFP36L1, ZFP36L2, ZFPM1, ZFYVE1, ZG16B, ZHX2, ZIC2, ZIC3, ZKSCAN3, ZKSCAN4, ZKSCAN8, ZMIZ1, ZNF10, ZNF100, ZNF112, ZNF155, ZNF17, ZNF18, ZNF180, ZNF182, ZNF211, ZNF221, ZNF222, ZNF223, ZNF224, ZNF225, ZNF227, ZNF230, ZNF235, ZNF239, ZNF280A, ZNF287, ZNF296, ZNF322, ZNF345, ZNF354C, ZNF391, ZNF395, ZNF396, ZNF404, ZNF417, ZNF419, ZNF420, ZNF430, ZNF432, ZNF444, ZNF449, ZNF45, ZNF461, ZNF467, ZNF469, ZNF483, ZNF485, ZNF488, ZNF490, ZNF506, ZNF510, ZNF516, ZNF527, ZNF530, ZNF540, ZNF543, ZNF559, ZNF563, ZNF568, ZNF569, ZNF570, ZNF585A, ZNF585B, ZNF608, ZNF613, ZNF614, ZNF615, ZNF658, ZNF678, ZNF680, ZNF681, ZNF699, ZNF703, ZNF704, ZNF709, ZNF710, ZNF713, ZNF730, ZNF736, ZNF737, ZNF750, ZNF772, ZNF774, ZNF776, ZNF790, ZNF804A, ZNF821, ZNF827, ZNF829, ZNF846, ZNF852, ZNF860, ZNF91, ZNRF1, ZNRF2, ZRANB1, ZSCAN12, ZSCAN20, ZSCAN26

Column: pone.0262378.s011.xlsx-2C-geneName
Caption: unpaired student’s t-test (*: p<0.05; **:p<0.01;***:p<0.001; ns: not significant). P-values can be found in **S3 Data**  Source data for Fig 2.(XLSX)  Click here for additional data file
Genes (28): BHLHE40, CA12, CBFA2T3, CISH, CXCL12, EGR3, ELF3, ESRP2, GREB1, HES1, HR, IGF1R, INHBB, KCNK5, KLF4, MPPED2, MYB, MYC, NPY1R, P2RY2, PGR, PRSS23, RARA, STC2, TJP3, TMPRSS3, TSKU, XBP1

Column: pone.0262378.s014.xlsx-S2A-Down-regulated_genes_1_5_fold_down_padj_0_05; pone.0262378.s009.xlsx-ful_down-MCF7
Caption: unpaired student’s t-test (*: p<0.05; **:p<0.01;***:p<0.001;****:p<0.0001; ns: not significant). P-values can be found in **S6 Data**  Source data for S2 Fig.(XLSX)  Click here for additional data file
Genes (21): C5AR2, C6orf141, CA12, CXCL12, ELOVL2, GREB1, HSPB8, IER3, IGFBP4, MYC, NPY1R, POLR1G, RARA, RNF223, SIAH2, SLC7A5, TEX14, THBS1, TMEM64, TSKU, XBP1

Column: pone.0262378.s014.xlsx-S2A-Unnamed_1
Genes (452): ABCA2, ABCB9, ABCC5, ABCG1, ABHD11, ABTB2, ACACB, ACAP3, ACKR3, ACP3, ACSS1, ADCY5, ADCY6, ADGRF4, ADRA2C, AFAP1, AGRN, AHNAK, AHR, ALDH3B2, AMOTL1, ANGPTL4, ANKRD23, APOBR, APOL4, AQP3, AR, ARHGAP27, ARHGAP29, ARHGAP32, ARHGAP8, ARHGEF10L, ARHGEF16, ARHGEF19, ARID5B, ARMC9, ARRB1, ASAP3, ATP1B1, ATP2A3, ATP6V0A4, ATP6V1C2, ATP8B1, ATXN1, B3GNT3, B4GALT1, BAG3, BAHCC1, BAMBI, BASP1, BATF, BCAR3, BCL3, BCL6, BCL9L, BHLHE40, BICDL1, BMF, BTG2, C14orf132, C1orf21, C2CD2, C6orf141, CA4, CACHD1, CALHM2, CAMK1G, CAMK2N1, CAMSAP3, CASKIN2, CASZ1, CBLB, CCDC159, CDC42EP4, CDH1, CDK18, CECR2, CERK, CGN, CHRD, CHST15, CIROZ, CITED2, CLCF1, CLDN4, CLEC3A, CLMN, CNNM4, CNOT12, CORO2A, CPAMD8, CRIP2, CRYBG1, CSAD, CSRNP1, CTDSP2, CXCR4, CXXC5, CYP2W1, DBP, DCAF4, DHRS3, DLX1, DLX2, DLX3, DMPK, DNMBP, DOCK10, DOP1B, DRAM1, DRD1, DSP, DUSP4, DUSP5, EFHD1, EFNA1, EFNA3, EFR3B, ELF3, ELF5, ELL3, EML5, ENC1, ENPP1, ENTPD8, EPB41L5, EPHA2, EPHB3, EPN3, EPPK1, EPS8L1, ERBB2, ESPN, ESRP2, EVPL, FAM107B, FAM110A, FAM110C, FAM174B, FAM234B, FAM43A, FGFR3, FHIP2A, FLRT3, FOXI1, FOXO6, FRMD3, FRMD4A, FRMD4B, FSTL4, GALM, GALNT16, GAS2L1, GATA2, GDPD5, GHR, GLIS2, GLUL, GPER1, GPRC5A, GPRC5C, GRAMD1A, GRB7, GRHL1, GRHL2, GSE1, HCAR1, HES1, HID1, HILPDA, HIP1R, HK2, HOXB2, HOXB3, HOXC13, HR, HSH2D, ICOSLG, IER2, IFFO2, IFT140, IGSF3, IGSF9, INHA, INHBB, INPP5J, INSYN1, IRF2BPL, ITGB4, ITPRIPL2, JUNB, KALRN, KCNN4, KIAA1217, KIF12, KIF13B, KIFC3, KLF10, KLF3, KLF4, KLF5, KREMEN2, KRT80, LAMA5, LFNG, LHFPL2, LHX1, LIPH, LITAF, LMTK3, LPIN1, LRATD1, LRATD2, LRRC75B, LYN, LYPD3, MAFA, MAFB, MAN1A1, MAPK15, MARCKS, MBNL2, MBOAT1, MCF2L, MEGF6, MEGF9, MICALL2, MID2, MIDEAS, MIDN, MISP, MISP3, MLPH, MMP16, MTMR11, MUC1, MYADM, MYB, MYLIP, MYO18A, MYORG, N4BP3, NACC2, NBEAL2, NCOA3, NCOR2, NECTIN2, NECTIN4, NEDD9, NET1, NFKBIZ, NHSL3, NIBAN2, NOTCH3, NPAS1, NR2F2, NRBP2, NTSR1, NVL, NXPH3, OSBPL7, OSR2, OVOL1, P2RY2, P2RY6, PALM3, PCDH1, PCDHB4, PCED1B, PDGFB, PER2, PEX11A, PGM2L1, PHLDA2, PHLDB3, PIEZO1, PIK3C2B, PISD, PITPNM1, PKD1L2, PKP1, PLCH1, PLEC, PLEKHA6, PLEKHF1, PLEKHG6, PLEKHH2, PLEKHH3, PLEKHN1, PLLP, PLPP3, PLXNA3, PLXND1, PMP22, PNPLA7, PODXL, PPL, PPP1R3C, PRKCD, PRLR, PRR15, PRR15L, PRRT3, PRSS22, PRSS8, PSCA, RAB15, RAB26, RAB27B, RAB3D, RAP1GAP, RARA, RARG, RASEF, RASSF3, RBBP8NL, RETREG1, RGL2, RGS16, RHBDF1, RHBDL3, RHBG, RHOB, RHOU, RHPN2, RND3, RNF144B, RNF207, RNF43, RPRM, RTN4RL1, RUNDC3B, RXRA, S1PR3, SACK1A, SALL4, SAMD11, SCARA3, SDC1, SDC4, SELENBP1, SEMA3B, SEMA3F, SEMA4C, SFI1, SH2D4A, SH3BP4, SHB, SHISA2, SHISA9, SHROOM2, SHROOM3, SIDT1, SLC12A2, SLC16A3, SLC22A4, SLC22A5, SLC25A29, SLC2A10, SLC4A8, SLC9A1, SLCO4A1, SLCO4C1, SMAD3, SMAD6, SMIM5, SMTNL2, SOCS3, SOX13, SOX2, SOX9, SP6, SPACA6, SPDEF, SPIRE2, SRCIN1, SREBF1, SSH3, ST3GAL1, ST3GAL4, ST6GALNAC2, ST8SIA4, STARD4, STON1, STON2, STRA6, STX1A, SYTL2, TACC1, TBX2, TBX3, TCAF2, TCF7L1, TEAD3, TENT5C, TESK2, TFAP2C, TGFBR3, TINCR, TJP3, TLE3, TMC6, TMEM150C, TMEM37, TMEM51, TMEM63A, TMPRSS2, TMT1A, TNFAIP2, TNFRSF11B, TNFRSF12A, TNFRSF1A, TNK2, TNRC18, TNS1, TNS3, TP53I11, TRAF4, TRAF5, TRERF1, TRIB1, TRIM16, TRIM3, TRIP10, TSC22D3, TSKU, TSPAN14, TSPAN5, TSPAN9, TUFT1, ULK1, UNC5CL, USP35, VASN, VAT1L, VAV3, VDR, VIPR1, VTCN1, WNT2B, WNT7B, WNT9A, XKRX, YPEL3, ZBTB42, ZBTB46, ZFPM1, ZMIZ1, ZNF444, ZNF467, ZNF703, ZNF750
